Paper: PMC10343942
Gene lists read by software from the paper's tables and supplementary files (Rummagene). Names were converted to human gene symbols, whatever the organism studied; row order is not kept.

Column: nihms-1862957.pdf-0-CD47
Genes (5): DLL3, EGFR, ERBB2, FOLH1, PDPN
